Paper: PMC9023604
Gene lists read by software from the paper's tables and supplementary files (Rummagene). Names were converted to human gene symbols, whatever the organism studied; row order is not kept.

Column: 41467_2022_29857_MOESM8_ESM.xlsx-Peak-gene_linkage-Supplementary_Data_5_Prediction_of_links_between_ATAC-seq_peak_and_targeted_gene_expression_in_the_41_exocrine_PDPCOs
Caption: data across the 41 exocrine pancreatic tumor organoids using the published strategy12,42. We identified 2,2**5**  Supplementary Data 5
Genes (1124): MAP3K6, PNRC2, LRRC31, NSD1, PDZD11, FCHO2, TSPYL5, NUP98, P4HA1, HYAL1, BZW1, AMN, MRAS, RPL27A, EDAR, RAMP1, TSC1, GABRB3, EPHA1, MUC3A, SLC75A1, NUDCD1, JAGN1, BMPR1A, RNF170, LIMCH1, ANKH, HR, RHOC, ALDH1A3, FRAT2, PSRC1, MSANTD4, SKA3, SMG1, NUDT4, ADAMTS14, BAG6, H3C4, FXR1, CRIP2, LAMTOR3, GIGYF1, H2BC26, PALM2AKAP2, SOX21, TFPI2, FSTL4, EHMT2, CNGA1, SNX9, FSBP, BRK1, EDC3, PIKFYVE, ILF2, TRMT61B, SETD2, SIPA1L1, KLHL15, LMNA, SHISA2, APEX1, KPNA3, PGGT1B, RPL39L, GOLGA5, RAPGEF6, EFNB2, CASP10, DYNLT5, GLRX5, PRRG4, AHSA1, KCTD18, IFNE, ARHGEF2, HYPK, NRP1, TSPAN4, GON4L, KRT81, KIAA1549, ACOX2, GFPT2, EREG, TMEM213, VARS1, C5orf15, HOXC10, FNTA, RBAK, PSMB9, TUBE1, GSTM1, SRPX2, PADI1, EIF2AK2, SOWAHB, ZHX2, RAB11FIP5, PRSS1, TFCP2L1, LONP2, THBS1, PSMB8, H3C6, GCH1, EZR, UGT1A10, FIS1, KCNB2, TRAIP, RASA1, PDE8B, DUSP6, CFAP68, CNNM2, TINAGL1, CDC42EP3, ELP6, MACROH2A1, SYCE1, TDRD1, CALHM2, PHKA1, ARF5, VDAC3, USP53, AK4, PCMT1, PRRC2A, NFKBIL1, KCTD10, VILL, GPRC5A, NDUFB1, PRPF3, RANBP2, MIA2, FBXL13, ARC, ADD1, HMBOX1, TMA16, RINT1, YLPM1, MRPL48, PYCR2, RGMA, S100A16, ARHGEF4, MRPS27, CYB5R5, KLHDC10, HDAC11, EMP1, CXCL8, SLC29A2, USPL1, DNAJC19, CDH24, STX1A, PARP12, TMEM123, CTNNB1, SLC6A19, ABCB6, H2AZ1, SLC39A5, GPR35, CITED2, ADCK2, PTPRR, CACNA2D4, EIF2AK3, CST6, DDAH2, DNM1, CAPN9, SCYL3, SAPCD1, TRPV6, SLC1A7, VWA3A, CD247, BAP1, C1orf198, CT83, ATP13A4, AGPAT1, CD302, ERCC3, GJB2, TCF7L2, NPY1R, NANS, RNGTT, CD109, HEPH, SLC12A2, BCL2L14, FAN1, CXCL14, HSPA1B, CDK11A, MAN2B2, SLC1A3, ZWILCH, SRSF4, CHD4, ROBO1, FSCN1, STK24, UBE2B, DZIP1L, ZDBF2, NR1I2, SSR2, COLGALT2, GTF2E1, BNIP3, PHYH, KAT6A, IER5, DUSP10, KRT7, VPS37C, AGT, TMEM131, AUH, SYT7, PRPF18, PICALM, JADE2, MAL2, SNCG, HAUS3, FAM171B, DUSP23, CREG1, WDR38, UBXN10, ANO10, TRIB2, ARHGEF40, MSRB2, ZCCHC8, CSK, FAM43A, GNG12, PYGL, GPA33, RNF13, MFHAS1, BTNL3, CDKN2B, BTBD16, PLCB2, CDYL2, H4C5, UIMC1, BICC1, S100A4, ZFAND4, CYB5R1, NPTN, SNX13, S100A14, LRRC10B, MAPK6, PAICS, ZBTB38, PCDH20, SAP18, MPHOSPH9, ZNF736, HEXB, SERPINI1, CDA, SLK, PTPN23, CYP19A1, ANKRD18B, PIN4, TBC1D1, NMUR2, SNCA, AGFG2, ANP32E, TUBB2B, FAM216A, GPANK1, SLC37A2, SEMA7A, IPO9, ABLIM3, HRH1, SKI, M1AP, TMEM216, FAM221A, FNBP4, FAABTP, UBA7, AKT1, RBM5, MAPK9, TRMT10B, CDHR1, NEK3, PROC, PKDCC, TMEM65, PPIB, DAG1, ALDH18A1, FAM3D, SLC38A3, FANCC, VIL1, CYB5R2, SP140, BCAP31, TTC9C, EPHA2, UBE4A, AQP5, ZNF346, SCML1, CCNB1IP1, LYSMD4, CPE, LRRN1, GMCL1, CACNB2, TUBB2A, TMEM68, TMED3, LYPD8, NPIPB5, GALNT12, NAB2, L1CAM, VWA1, ORMDL1, CAT, RHOBTB2, FLNC, DNAH14, PLXND1, MCEE, PPARGC1A, WDR72, CAPRIN1, CTAGE8, SPRR3, OSBP, CCNY, CDCA2, ZNF362, NDFIP2, FARSB, GOLM1, BASP1, AGPAT5, H3C8, FKBP11, STK25, GLCE, CD46, PHC2, RALA, MORC4, HPS1, MRPL11, RPL10, BMP4, LMAN2L, S100A13, POLD4, NEBL, TNFRSF11B, AFAP1, FGF19, AZGP1, PSAT1, CCNL2, SPIDR, HIVEP1, DOCK4, HS6ST1, CANX, RAB18, ARHGAP5, PIGG, DDB1, VTI1B, IFT74, HBEGF, GLRX, CAV1, UQCRQ, IGFBP1, DTNB, MEAF6, XKR6, UBE3C, TJP1, SNURF, LRRCC1, HEPACAM2, TMEM176A, CXCR4, ELOVL4, PAX8, PDLIM5, HOXC11, NUP205, OSBPL5, PCDHGC3, AP3M2, CASP9, NIBAN2, MOB3B, UBASH3B, ADAM23, ARIH2, EPPK1, VPS37B, NEURL1B, RPL4, OCLN, ADIPOR2, DDX43, TMEM44, S100PBP, SH3BP5, ANKRD1, ZFHX4, FAM50B, GABRE, PLXNA1, MRPL55, CHSY1, NNMT, CNOT11, F2, FIP1L1, ABHD13, WRNIP1, COL14A1, MAP2K5, ANKRD37, ARID4A, FASTKD1, SLC35A3, TRIM11, GRTP1, NGEF, PARD3, SART3, TMEM176B, CRISP2, PDLIM4, SLC48A1, MLXIPL, SLC37A4, LOXL4, CCNG2, KLHL5, CLEC2D, NABP1, MUC13, SLC20A1, HEATR5B, MEST, DUOX2, ANKS6, TMEM177, SPIN1, SERF2, FEM1B, C2orf72, HSPA1A, PDZK1IP1, SPRR1B, PPARGC1B, RANBP9, PNCK, STAM2, KLHL29, TRAPPC9, TGFB2, CSNK2B, MSN, ZBTB33, DHTKD1, FOLH1, NUP43, HIBADH, DHX30, ACVR2A, KCNE3, ADRB2, JAK2, SPDYC, DDX18, RPS8, ANXA6, HOXC6, RBP1, QKI, CCDC12, EYA4, FARP1, APOLD1, SEC24A, ACACB, CPAP, XPC, LIMD1, SSR4, FABP1, SEMA5A, STEAP1, CCT6A, CLIC1, H4C6, SOX13, WDR49, GNL1, LIG4, MNX1, RBM41, RAB40C, THBS3, PLAT, MUC4, FBP1, NPSR1, LY6G5B, ANKRD45, SENP1, EVA1A, ATE1, STIM2, ALG2, NELFE, MRPL44, H1-1, KATNA1, UBE3B, SLCO1B3, PIAS3, CFH, SLC25A47, HES4, CDK8, NR2F1, TNFAIP2, BMAL1, SERPINI2, CSF1, CAMLG, RPP21, ETFA, CDCP1, ABCC5, IRAK3, TBX15, ACOXL, SIVA1, DUSP7, CDC42EP2, CCDC152, CCDC25, FOCAD, STRA6, DPH7, HOXA11, EPC2, RAD50, SLC51A, MGAT5, RNF217, LTBP3, CHST15, RALGAPA1, KCNMB4, LARS2, CLN6, HEG1, NT5DC3, HERC2, TGFBI, WDR6, AP3S2, PRKACB, KIF13A, PHF13, TGFBR1, SNRPN, LRRC14, CRYL1, TBX3, ARID1A, SACK1A, XTBD1, VWDE, VHL, POLD3, AGRN, HLA-E, VAC14, KIF20A, MICALL2, LRP11, TACC2, COL4A1, MGAT4A, PTPRG, HOXC8, ARPC4, FYTTD1, KRABD1, SIAE, NEU1, ZCCHC10, C5orf24, FANCD2, GAL, CCSAP, GRAMD1B, ALOX5, FAIM2, ZSCAN23, MME, TRA2A, MRPS9, TUSC1, CUTC, TM4SF4, EPS8L2, ST3GAL6, IL6ST, CDC42BPB, TPMT, SERPINA5, HDAC8, ZNG1F, PYROXD2, DCBLD2, ABCB1, THSD4, BMPR1B, GLS, ANXA3, MED20, TMEM258, AGO1, KIF2C, NUP62CL, TEX30, MCM9, ZBTB12, ZNF445, PRDM1, TMEM158, CELF2, GPRIN3, SLC16A7, TOMM40L, CWC27, FUS, KNSTRN, TPP1, ZBTB10, RNASE4, MXD1, NDUFA10, PPM1B, IDUA, PPP3CA, EPHB6, VDAC1, ANKRD11, MYSM1, FBXL18, DPY19L2, USP49, BET1L, HDAC9, FAM131B, USP19, PRICKLE1, RPUSD3, SARAF, SHC1, NRDE2, IFITM1, SFTA2, AKR1E2, GALNT13, IL6, KCNAB1, PTPMT1, CHD1L, IGFBP7, MTAP, ESYT2, IKBKB, CXXC5, TFDP2, KIFC3, GPN3, TNFSF10, MICA, AKAP19, ELL2, MYD88, RAB2A, C6orf132, CUL2, MICU2, MCTP2, SEMA3B, EPS8L3, SIKE1, TMEM45B, ABCD1, SMARCA2, CELSR2, AFF4, CTR9, NBEAL2, SDHAF2, ST3GAL4, INF2, ACAP3, CLCN4, PTGES, P2RX4, SHROOM2, NUDT3, RAB3GAP1, HAL, IGF1R, PIM2, FOXC1, RNF8, GINM1, CCDC69, CD276, LSM2, KLHL9, MS4A8, FSAF1, NEURL1, TSPAN17, PKP3, DARS1, PCK2, CREBZF, TXK, SEC61A1, PLAA, EDN1, LTB, ENOX2, CPQ, ALCAM, KANK1, AQP6, PROX1, VAMP3, DGKD, CCDC34, PFDN1, LYRM7, SSTR5, SERPINB9, GMPR, AFTPH, ZC3H11A, PDE10A, SESN3, ORC4, H3C7, SEMA3F, ACADSB, SYPL1, ARHGEF5, SMAD3, MST1R, AMACR, CRYBA2, DUSP1, EFNB1, HSPA4, WDR17, SORCS2, IGFBP3, AOPEP, CLCF1, RNF113A, MELK, BPNT1, EPSTI1, RELL2, NQO2, C6orf47, BDP1, IQGAP2, RBM28, FZD5, KDELR2, ZBTB43, SORD, HDAC7, TBCE, NCOA7, AQP2, VAMP5, TNFRSF10B, DALRD3, CDX1, EFCAB10, CHN2, SYT12, CDC42SE2, ARHGAP29, EPHA7, ZNF518B, KL, PNP, SLC26A9, HINT1, CHD7, PCCA, AP1S1, CEP15, MSH5, TOE1, CEP68, CSNK1G1, CHST11, DCTN6, IDS, LRRC8A, ADCY6, RHOBTB3, PTPRN2, EPCAM, ZNF316, IGFBP6, SMOC1, WFS1, HS3ST1, CNTN3, CREB5, CFTR, CLDN10, BLM, POMK, RHOF, SLC4A7, ASAP1, SEZ6L2, LAMA4, CLDN2, REC8, DDX46, RPS6KL1, BIN3, CLTB, BCL2L2, MAT2B, FAF2, MRPL57, LRP1, CBX3, PAIP2B, RSU1, SLC4A10, B4GALT3, EXOC2, PHLDA1, CDC20, RAB5B, COL4A2, LATS1, IFI16, CLXN, KLRG2, FLNA, STX2, MAP4K4, SWAP70, PDLIM2, TIE1, MCTP1, CCZ1B, STK32B, MCCC2, LCN2, ST18, ELAVL2, MUC5B, ETV5, ACTB, PDLIM7, HNRNPD, VWA5B2, CRIM1, SORBS2, CHRM3, PLXDC2, CLDN3, TONSL, SEMA3A, LMCD1, ANKRD33B, TPD52L1, PKIB, IKZF5, CADM1, DSE, KLHL2, PIAS1, MYNN, MECR, H1-10, TM7SF2, FFAR4, ZBTB7B, RXFP4, CLDN23, PRKAR2B, DHRS3, H2BC9, HMGCL, ACHE, MAP3K9, IKZF2, CHAMP1, PAX3, UPK1B, MAN2A2, CIDEB, RGS16, GCKR, ATP6V0E1, MTRES1, CAAP1, PLEKHO1, NCK2, SIK3, RACGAP1, FBXO28, SLC20A2, ACTR3C, CLRN3, UTP23, PRPS1, PPP1R16A, CWC15, ABHD16A, SLC2A1, PRKCD, DYNC1H1, MUC2, AMBRA1, ING5, ASB7, FOXP4, USP44, RIMBP2, NMB, SPRING1, SDK1, PAX9, MAPK8, DHCR24, SH2B3, CDKN2A, VAV3, FADS2, SH3KBP1, GNG5, PRKAG2, CNOT6L, AGXT, CCDC88C, PTCH1, BTBD6, HOXC9, ALPP, PIM1, THAP5, MTRF1, EXOSC8, LDOC1, SCAP, PINK1, TXNDC15, DDX39B, SYTL3, ERRFI1, LRCH4, SEPTIN11, HGSNAT, TM2D3, INHBB, RFC1, SMPD2, UBE2J2, TNFRSF21, AGAP1, H2AC8, ANKHD1-EIF4EBP3, SERINC2, BTBD7, ABHD12B, WWC3, LIN54, QPCT, CDC37L1, GCNT4, SH3TC1, NECAP2, PKIA, CTSD, EFNA5, ACTN1, BTN3A2, ARL4C, H1-3, POLR3D, SOSTDC1, ARTN, BRAF, HIF1A, KDM5A, GPX1, DENND2D, EML3, ST3GAL1, PITPNM2, SPRY4, TATDN2, TANC1, NISCH, LPGAT1, VDR, PPL, WDR11, GNAI2, PPAT, DNAJC16, PPP3CC, C9orf72, PRDM5, HEBP1, TRAF5, NOVA1, CD74, DUSP5, LDHB, LZTS2, MXD4, ATP10B, PARP6, EPHA4, TAPBPL, JAZF1, PIWIL2, PCDH9, DHRS9, SLMAP, EHF, NCOR2, CPEB4, CFLAR, LGSN, RALGPS1, HIGD1A, CAPZA1, ZDHHC11, PNMA1, SLC16A14, PUS7, SAP30L, ARPC1A, ZDHHC20, TMEM87A, C6orf118, SNAP23, ALDH1L1, STAMBP, INTS10, PTPN14, KCNS3, PCBD2, CAMK2N1, BATF, ESCO2, HSD17B4, BCCIP, CALU, NOXA1, PDE3A, TARBP1, TLCD4, AKNA, CEP104, CDC42BPA, CCNI, ZNF862, TMEM71, HMGB1, CNTNAP3, NIN, ARHGDIB

Column: 41467_2022_29857_MOESM6_ESM.xlsx-40_PDPCOs-Supplementary_Data_3_DEGs_of_four_transcriptomic_subtypes_in_the_40_exocrine_PDPCOs_and_DEGs_of_validated_subtypes_in_the_39_exocrine_PDPCOs
Caption: four PDAC subtypes in the exocrine group, not including the CAS-ACC organoid line (Fig. **3**)  Supplementary Data 3
Genes (276): TMEM144, SH3D19, SLC41A2, TMC5, RPL11, LPIN2, SLC35D2, GMDS, CYP3A5, TMEM220, LIMK2, ANXA10, EID3, SULT1A3, KBTBD12, SGMS2, TBX18, GRK5, KIAA0513, HLA-DMA, FXYD3, B4GALT4, ENTREP1, PIN4, NDUFS6, RAPH1, SLC22A3, VSIG1, MYO1D, GBP2, GALE, CDC42BPA, GPX2, PLLP, CLDN18, NFATC2, LAD1, CATSPERB, IL32, LDHD, FHDC1, C1orf21, L3MBTL4, GTF2E2, CXCL2, ZDHHC7, SLC9A1, BIRC3, GJB1, TUBB2A, ADAM9, HSD17B2, GSDMB, TARS3, CCL20, SLC39A14, PRKCI, AKR1C4, GATA4, IQGAP2, MPC2, SDCBP2, PAFAH2, SMIM24, AGA, IDI1, NUDT12, IL1RN, SH2D4A, SLC6A14, RHOU, CLDN23, RNF103, SLC39A5, DOK4, FA2H, SDR16C5, GLRX2, LAMA3, PRSS12, FER1L6, TXNRD1, SH3TC1, FNIP2, CCDC25, LMO7, TIAM2, AADAC, HPGD, PPP1R1C, GLYCTK, KIF16B, MGST3, EPB41L4B, FBXW10B, DHDDS, CDHR2, IL2RG, GAL3ST1, ACP3, OCIAD2, BTG2, ACY3, HSD17B11, AKR7L, PTPRH, BTNL8, ALDOB, H2AC7, NPC1L1, RPL36AL, CD55, TMEM163, NOSTRIN, MED11, MYOM1, KLF2, GPRC5B, PIGR, CTSE, GRAMD1B, PLS1, FBLIM1, TFCP2L1, PBK, SFN, ING2, SBDS, CHCHD10, GCNT4, NUDT9, HTATIP2, ETFDH, PRDX1, PSD3, RASEF, CXCL16, GALNT3, NRARP, SLC9B2, CXCL1, SLC35D1, B4GALNT3, CYSTM1, KLF6, PIP5K1B, COTL1, H4C5, STX12, FKBP2, FUT2, FGL2, SLC25A45, ATF3, COA6, MSRA, GATM, LRR1, C2orf72, TPMT, IRAK2, NAT1, LETM2, FAM20C, FGFR3, LSM6, ACADM, XK, GULP1, LRRC66, PINX1, GSTA4, PDGFA, GSTA1, FAM76A, SEL1L3, CYTIP, CLU, PLCG2, HTR2B, DSC2, MECOM, DENND1A, RILP, MUC3A, CA2, PSMG4, NR3C2, PER3, CYP2C18, EPS8L3, LCN2, KIF12, SLC3A1, LIPH, C11orf52, IHH, SNX4, CCDC68, LURAP1L, UNC13B, KLF9, SP140L, PFKFB2, TRNP1, ALDH3A1, PFDN4, TNFSF10, JAK2, AKR7A3, TMEM52, PLEK2, ARL14, XKR9, CARD6, SESTD1, TMEM37, ABHD2, MUC13, KCNE3, EEIG1, SMCO4, ENTPD5, NUDC, BMP2, TTC39A, SEC14L2, BCAS1, SH3KBP1, NR0B2, GNG10, LTB, ARRB2, TSPAN8, ANKS4B, SRD5A3, CDHR5, TC2N, GSR, CXCL3, MTUS1, CD68, GOLM1, SYF2, PLAC8, ELOVL7, C12orf75, RDH10, DSG2, ATP8B1, CYP2C19, DBI, H3C8, ARFGAP3, PCSK5, IER3IP1, JAG1, TM4SF5, FAM114A1, LYST, TPPP, PLXNA2, ACBD5, VILL, EDF1, TRMT10A, CAPN8, PELI2, REPS2, GCNT1, ZFPM1, NDUFA1, PLA2G10, POU2AF3, NDUFA6, STOM

Column: 41467_2022_29857_MOESM6_ESM.xlsx-40_PDPCOs-Unnamed_1
Caption: four PDAC subtypes in the exocrine group, not including the CAS-ACC organoid line (Fig. **3**)  Supplementary Data 3
Genes (445): MTCL1, BDNF, GPX8, PPP2R3A, NTN4, ENTPD3, GLS, HOXB2, MT2A, NUDT4, TEX9, C19orf33, PLAGL1, VAV1, HOXA6, DYRK1B, METAP1D, FUT6, ZNF875, DTX3, RPGRIP1L, INHBB, SUPT5H, PKIA, EID1, EFEMP1, GRAMD1A, MAP3K1, RGL1, G0S2, CELSR3, COL4A3, ZSCAN9, ZNF695, ZNF518B, OSGIN2, DRAM1, CHST9, CKLF-CMTM1, CXCL6, RASSF8, EPS8L2, KIF14, PAF1, TMC6, RTKN2, WNT10A, ICA1L, ASAP1, TPBG, ANKRD18A, CLDN10, SKAP1, PLCXD2, ARHGEF26, HOXB3, KLHL5, ZSCAN23, TEAD2, GPANK1, ARHGAP40, NEDD4, ZNF568, PARP8, ZBED6, KIF3A, NR2F2, SRGN, ZNF780B, BMPR1B, ZNF461, BCAM, CGGBP1, DNM3, ZNF225, CYP39A1, OR2B2, EFNA5, LRRIQ1, CCDC149, NDC80, SKA2, ZNF383, NAALADL2, DUSP6, ANGEL2, ETV1, ZNF502, PPP1R18, BICC1, IGF2BP3, SNRPN, ARL4C, PLAUR, ATAT1, DCDC2, NR2F1, ZNF354C, EDN1, SPEF2, ZNF227, GADD45B, COL4A4, SPOCK2, COL12A1, HEG1, SYNPO, SAA1, HOMER2, METTL4, CLASRP, ELOVL4, ST20-MTHFS, FER, ITGB8, SOSTDC1, NNMT, ABCA12, PSMD8, CSF1, ZNF880, COMMD3-BMI1, PTMS, DKK1, HDAC9, S100A9, DUOX1, HDX, SLC4A7, ERAP2, ARHGDIB, SARS2, PCDH7, TNFRSF11B, AKT3, INPP5D, NT5E, HYI, PAX9, EREG, CFAP210, PDE3A, EMB, PDGFC, FADS1, ZNF254, ANXA6, COL4A5, ZNF117, CDK14, H3C12, FSIP1, ZNF625, FBXL2, ALPK3, PROM1, CRIP2, SEMA4A, CCDC181, SEMA3A, ENAH, CAP2, LTBP3, RAB12, ATOSA, PPL, DST, USP53, RBMS2, MAP9, FLOT1, IL1R1, ANKRD50, ZNF713, NANOS1, CNTNAP3, TNRC6C, DHX16, VWDE, CFH, PRRC2A, PTPN22, CDA, SCEL, IQCJ-SCHIP1, LIMCH1, TGM2, ZNF224, COX17, ZNF585B, HOXC6, LCA5, DRC8, DNAH14, APCDD1, MYEF2, TUSC3, STEAP4, PRICKLE1, VEPH1, RASSF9, ITGA1, CCDC80, GLIS2, RASSF5, CAPNS1, CRPPA, MAP2, S100A8, PPP1R14C, CA11, FILIP1L, NABP1, ZNF559, IRS1, PRTG, INPP4B, MYL12A, CENPF, IKZF2, ZNF671, SMC4, PTPRR, GPR137B, CHMP1B, KCNMB4, ZNF284, ZNF519, ZNF302, GJA1, VSTM2L, MYLK, SLC38A2, RFTN1, KCNIP3, BCO2, TBCB, ZNF155, ANGPTL1, FERMT2, FKBP7, RIMS1, BHLHE41, CFL2, IL18, CCDC152, RNMT, C1QTNF3, ZNF433, CST4, RARRES1, ANXA1, TAS2R4, ARHGAP11B, SNCA, HOXB5, PLSCR4, ZNF567, ARHGAP29, FBXO43, ZNF850, CMTM3, PLXND1, ZNF256, CEP89, CLDN1, CD109, TXK, ZNF112, ADRB2, QKI, CAMSAP2, RAB31, SNAI2, FIGN, GDA, ZDBF2, PHLDB2, ABLIM3, ZNF714, ZNF527, CDC42EP3, EID2B, MDM4, MMP24, ANKRD1, CA1, PLEKHG4, DCBLD2, EID2, ZKSCAN4, ARL4D, FGF2, ZSCAN26, PGBD1, U2AF1L4, MNS1, CNFN, BLM, LAMC1, NOVA1, LTB4R, HOXB9, ZNF300, BTN3A3, POLR2I, HOXB6, PLCL2, SNURF, RND3, PIERCE2, NPIPA7, ZFP36, ZNF431, STRA6, LY6G5B, ABL2, F3, WTIP, CST1, KIAA0825, KCNS3, SREK1, FAM50B, GOLGA6L9, PRDM5, ZBTB20, RAB34, CABP4, ASPM, TGFB2, PTGES, CITED2, TRPV6, PDGFB, ID2, NUCKS1, TRA2A, RASD1, ZNF790, ARHGEF17, UACA, CTHRC1, NEK2, C5, MIA3, TCF3, LXN, PLK2, CFI, HSPBAP1, RPS6KA2, ZNF334, H2BC12, LGALS8, KRABD1, CFAP91, SAMD4B, ZNF532, ZNF347, CHST11, ZNF860, ZNF419, NEK10, ZNF331, ZNF529, ZNF234, DUSP10, ZNF146, KLF12, ZNF829, GAMT, ZKSCAN7, PGCKA1, CIRBP, ACTMAP, PAX6, TUBB6, ACTR3C, FAM171B, PKHD1, UBA2, APOLD1, CTXN1, SMCHD1, RARB, ZNF549, ZNF780A, TNS3, NUF2, SIRAL2, CX3CL1, RNF39, NHERF2, MUC16, EPB41L4A, RGS2, TMEM169, IL23A, PRRG1, CAV1, ZNF675, CSNK2B, TEC, EDIL3, PROSER3, AQP3, CNN3, VGLL3, NEK11, TFPI, ZNF773, ANKRD12, ITGB6, DNALI1, PRPF3, HOXB8, ZFP90, ELK3, FSTL1, TSPAN2, SAMD9, ZSCAN12, H2BC21, PAK4, SLITRK6, SEMA3C, ALCAM, DZIP1, SLC6A9, STS, ZNF260, QPCT, SERTAD3, HOXB4, DEMA1, PRC1, ANTXR1, CNGA1, MCTP1, THBS1, NCF2, PHACTR3, ZNF211, HCAR1

Column: 41467_2022_29857_MOESM6_ESM.xlsx-40_PDPCOs-Unnamed_2
Caption: four PDAC subtypes in the exocrine group, not including the CAS-ACC organoid line (Fig. **3**)  Supplementary Data 3
Genes (309): TBCC, CA8, RPS7, CACNB4, MOB3B, MAGED4, AARS2, COL27A1, FAM3D, FBXO32, EVL, FKBP5, RPS4X, SETDB2, TAF4B, RPL36, MAN1A1, RPL7, SYP, SFMBT2, TRABD2A, ATP7B, CLCN5, CGREF1, CDC42EP5, LRIG1, GSTZ1, KCNH8, PTDSS1, MYH10, MAP2K6, IL17RE, TPH1, DDC, RPL26, CLRN3, RNASE4, FABP5, TP53, JAM3, NDUFB9, KDM7A, SPINK4, PRUNE2, TIMM44, TFF3, MAPRE2, RPL30, RPS27A, DEF6, EBPL, CCBE1, STARD13, RAPGEF5, SOBP, TMEM178B, ZNF397, CDX2, BAIAP2L2, SMAD4, OTUD7A, BEX5, NSA2, TMEM98, MVB12B, B4GALNT4, AGR2, RGS16, FANCE, GDAP1, EEF1G, BLNK, PSMG1, RPS3, HYCC1, CEBPA, SLC9A3, POLR1C, CCDC136, AUTS2, NPIPA2, TOX, LRP12, RNF125, CAPN6, PCLO, MAP7D2, ACSM3, LGR5, FAM91A1, SLC25A6, UBR2, DEGS2, LYRM7, ELF5, CHRNA7, QRSL1, HSP90AB1, PABPC1, NMNAT3, PABPC3, AOC1, ZBED3, MASP2, KBTBD6, ANG, CACNA1A, ZNF280B, CALCOCO2, NOS3, BRPF3, TATDN1, TFF1, RPL5, NEUROG3, WASF3, VEGFA, ZBTB7C, TOMM6, SLFN11, EEF2, KBTBD11, UQCRB, PDCD4, XPO5, ZHX1, DDX43, BTNL9, DGKD, PCTP, UST, ASIC1, PDE10A, STXBP6, CUL7, RPS28, FOXA2, GALNT18, GNA14, LYZ, TYW2, ZNF391, FZD3, ATP1A3, PDX1, RAB20, PPP1R1B, RPS23, RRP36, CDCA7, LIPG, ZNF266, ZFP37, KCNJ2, TTLL6, SLC7A8, CDH17, PGAP1, SLC38A11, IGFBP2, IRF8, KBTBD7, MOCS1, ACSS1, CRABP1, H4C3, PLEKHF2, TBC1D31, PRKX, LIPC, FMO5, BYSL, AZGP1, H3C2, PRR22, CDKN2AIP, DLL4, XBP1, GPR82, TMEM168, TPD52, NUDT15, TRERF1, LHFPL5, PDE3B, CPQ, LRATD1, LRRC31, DNPH1, HMGCS2, TOP1MT, ARSL, BAAT, SLC16A14, RPL10A, GLI3, ASPHD2, VIL1, NEK3, LCK, ANKRD13B, GAL, NDUFAF6, SACK1B, WNK4, TBC1D4, RPL27A, PEX6, ABCC10, PCDHA4, TMEM198, ROBO3, SYBU, OLFM4, DEPTOR, VSNL1, NEDD4L, RPL31, MYB, RPL21, RPL10, TTPA, CREB3L1, POP1, TPD52L1, H1-4, MYC, BCL11B, SRPK1, ETS2, TIMM21, TPT1, MRPS18A, DUS3L, PTPRZ1, ANO5, ECSIT, RPS10, PIGZ, GJB2, ADRA2A, PAIP2B, DCAF13, H4C4, NME1-NME2, RFXAP, PIK3R1, KCNH2, CD44, GPR34, PBOV1, F5, LGALS4, EPHB2, ATP2C2, PRR15L, ICOSLG, ALDH1L2, ALG5, SPRYD7, DZIP1L, CCDC112, COX11, TRIM24, FHIT, TTC28, ANKRD46, C2CD4A, ST6GALNAC1, CLDN3, ELAPOR1, BCL11A, ZNF253, SUPT3H, RPL7L1, TMPRSS5, CCL15, BLTP3A, SLC43A1, HNF4A, ZNF318, EIF3E, RPL37A, EPN3, CLCA1, RSAD1, SIAE, ARHGEF10L, FAM169A, KDELR3, SRF, RASL11A, TMT1B, NDUFAF2, RAB3D, RPL17, CHRNG, GPRIN3, MAGED4B, ADH6, FGF9, SLC12A8, LSM7, RPS18, ADAT2, MAD2L1BP, RIMBP2, TSPAN7, FAM171A1

Column: 41467_2022_29857_MOESM6_ESM.xlsx-40_PDPCOs-Unnamed_3
Caption: four PDAC subtypes in the exocrine group, not including the CAS-ACC organoid line (Fig. **3**)  Supplementary Data 3
Genes (470): TMEM129, TMEM187, PCSK4, AP2B1, BAIAP3, PRR7, IKBKG, C1orf122, GGT7, KIAA2013, H3C15, RCE1, FSTL3, IDS, ATP6V0E2, PPP1R35, HEXIM2, TFEB, OXLD1, C9orf50, ACAP1, NUBP2, OBSL1, ABCD1, RNF187, KLHDC7A, ITGA7, CHST7, SLC12A7, GHDC, BCORL1, PAX8, LAGE3, PLEC, SLC10A3, H4C11, GRHL1, CACNA2D4, QSOX1, NPTXR, LYPD3, ANGPTL4, ENDOG, TCIRG1, LY6E, ATP6AP1, HAGHL, CITED4, PDRG1, PEX11G, PHC2, RBM38, WDR54, LTC4S, LRFN4, SMOX, CALCOCO1, CCDC71L, TIGD5, FAM220A, CREG2, FBXL19, PRR29, NAAA, FBXL15, ACADS, KATNAL1, MKNK2, F8A2, TRIM17, FUZ, HELZ2, RNFT1, ATP6V0B, SOX21, UFSP1, SAP18, TMEM154, CDH24, TSHZ2, PLIN3, ZBTB3, UCP2, P4HA1, TRAPPC6A, SHISA4, LAMB3, RAD9A, TMEM219, H1-3, THAP11, NBL1, H3C13, CCDC85B, PPFIA4, FBXO41, BCL2L12, AGRN, LRRC20, FAM3A, SPHK1, KCNK15, VLDLR, RPS15, PSAP, SNPH, C2orf81, KCNC4, TRIM29, H4C16, LBX2, PARD6A, FRMD8, EVA1B, MPP7, CDKN2D, SLC39A13, ATP13A2, F8A3, SLC75A1, SRD5A1, LIME1, GPAA1, THEM6, FLNA, CBX2, EMC10, TPI1, PLOD3, TMEM238, SLCO3A1, GLUL, LMO2, TMEM125, FSTL4, CELSR1, CLDN4, CDIPT, PELI3, POMK, PMEPA1, ANKRD9, GPC1, PEDS1-UBE2V1, GATA2, HDAC11, PGAM4, IRF3, SLC33A2, HAPLN3, ORAI1, RELT, GNB1L, RNASEH2A, PPAN-P2RY11, SLC43A2, SCRIB, DLG4, SLC25A42, TMBIM1, LRRC61, LAMTOR4, TMEM8B, GLS2, TRIOBP, RBP5, TP53I13, ARHGAP39, H3C10, DDIT4, CFD, NIBAN2, SDR39U1, TUBB3, DNER, DYNLT4, POLR2G, CCAR2, POFUT4, ZBTB22, MAP1LC3B2, NEU1, MSRB2, GDPD5, NUDT18, BSCL2, KLHDC8B, HCN3, SERPINA3, PLEKHG5, DNASE1L1, FSCN1, S100A2, P4HA2, GAS2L1, ADAM8, SBK1, CTSD, RGCC, SP5, GSTT2, TNXB, CD320, SCAND1, FBXL18, SIVA1, H2AC14, CHPF, HSD11B1L, SERPINH1, ZNF444, PBXIP1, GPR157, CYB561D1, RNF122, PFKP, TRIB3, TINAGL1, TLCD4, KCTD11, UBL4A, SCO2, SEMA4C, PCSK9, PMEL, CDK20, LTBP1, SOX12, PLEKHB1, MTCP1, SLC26A1, IER5L, BLOC1S3, ULK1, HILPDA, ZNF74, PWWP2B, LIMS3, ACTL10, PFKFB3, NR2F6, ZNF821, VWA1, SLC2A6, ZC3HAV1L, RPL39, ALDOA, FAM43A, G6PD, GALK1, CTU1, TNK2, SLC2A1, FZD7, NARF, MEGF6, SLC16A2, SMIM22, PHB1, H2AC17, SPR, ICAM2, ESPN, GPRC5A, SEC16B, TRIM62, DCDC2B, CASTOR2, METRN, IGFBP4, ENC1, ZNF320, RBM14, SARM1, SULF2, SPAG4, C15orf40, PLXNB3, POLM, EFEMP2, SCD5, EPHX1, ANAPC11, BCAP31, KCNAB2, TMEM160, FOXD2, TEAD4, FLYWCH1, LOXL2, MSX2, S100P, ZBTB7B, MGST1, NDUFAF3, KLK8, TSPAN31, AKR1E2, HES4, SDC3, CAPN1, ATF6B, TACSTD2, F12, SCAMP5, NMNAT2, H2BC26, JOSD2, MIIP, KHDRBS3, NUP210, ABLIM2, BST2, HSPE1-MOB4, ZNHIT2, TYMP, INTS5, PFKFB4, SH2B2, NOXA1, TMEM9, PGK1, TMEM102, RNF24, FOXJ1, NICOL1, CARD11, ZNF775, HSD17B8, ULBP2, FGFBP1, SPRN, TSPO, GNB2, SAC3D1, TBC1D16, ZNF672, BRF2, SCART1, H2AC20, SLC27A5, SCD, ASPHD1, HPS6, SLC16A3, MIF, TMUB1, B3GALT4, GARIN5A, FDXR, EGLN3, SDHC, ARHGEF19, LZTS2, ENTREP3, FAM131A, NME3, TRIB2, NTRK2, ZBTB46, TSPAN9, CKS1B, RASSF7, TUBA1A, CENPB, NAT14, AXIN2, ZNF185, SLFN5, FAM110A, SLC25A29, TMEM107, SLC2A8, PTPRU, ARHGAP23, PLTP, FBXL14, PHLDA3, SLC7A5, TAPBP, RAB11FIP5, ZNF517, PROSER2, USP35, PRADC1, MIF4GD, BOK, TXNIP, TRIM7, MTFP1, HDAC4, CLSTN3, SLC16A13, ABTB2, ALDOC, RGS19, STOML1, SYNJ2BP-COX16, KAZN, CEBPB, TM7SF3, WDR13, BIK, PLEKHA2, ORAI3, PAQR4, FREM2, C19orf25, PCBP4, B4GALT7, LAMA5, SLC25A10, AMOT, ZNRF3, ADM, MCTS1, H3C7, PLCD3, GRN, BAHCC1, ZDHHC24, ENO2, XKR8, MAN2B2, TRANK1, UBTD1, CBX7, TMEM185A, SIX5, WDR38, WFDC2, PGAM1, PGRMC1, SLC26A9, KIFC2, IFITM10, IRAK1, BLOC1S4, POMGNT1, RIMKLB, B3GAT3, STK32C, CCDC102A, BAK1, KCTD17, TIMP1, UBASH3B, MXRA5, KLHL21, CBX8, TMEM229B, ZSWIM4, SCAF1, EVA1A, APOL1, TSEN34, SLC52A2, TKT, NKD2, HOXA3, QPCTL, CACHD1, NOXO1, PDK1, SDF2L1, PORCN, MAPRE3, MYH14, H3C14, SIPA1

Column: 41467_2022_29857_MOESM6_ESM.xlsx-39_PDPCOs-Supplementary_Data_3_DEGs_of_four_transcriptomic_subtypes_in_the_40_exocrine_PDPCOs_and_DEGs_of_validated_subtypes_in_the_39_exocrine_PDPCOs
Caption: four PDAC subtypes in the exocrine group, not including the CAS-ACC organoid line (Fig. **3**)  Supplementary Data 3
Genes (20): GAL3ST1, PTPRH, BCAS1, KBTBD12, PPP1R1C, POU2AF3, ING2, GPX2, REPS2, KLF2, RPL36AL, ABHD2, PSD3, GRAMD1B, LRRC66, ANXA10, CYSTM1, TTC39A, SDR16C5, CYP3A5

Column: 41467_2022_29857_MOESM6_ESM.xlsx-39_PDPCOs-Unnamed_1
Caption: four PDAC subtypes in the exocrine group, not including the CAS-ACC organoid line (Fig. **3**)  Supplementary Data 3
Genes (120): TSPAN2, LCA5, PTGES, PPAN-P2RY11, MNS1, SEMA3C, FSTL1, SCEL, RPGRIP1L, H2BC21, BEX5, KLHL5, DDX43, CDC42EP3, IL18, CFL2, PTMS, ZNF519, CNN3, CLDN1, MAP3K1, FERMT2, QKI, PDGFB, MT2A, CFAP91, BCAM, POLR2I, RPL36, KIF14, PHLDB2, NEDD4, ERAP2, CAP2, ARHGAP29, UBA2, PIERCE2, ZNF254, CEP89, MTCL1, VEPH1, CCDC152, RPL26, RPL7, ZNF675, ULK1, CNGA1, ZNF850, RND3, HMGCS2, TXK, RAB31, MYEF2, PHACTR3, TGFB2, GLIS2, TMEM229B, FGF2, SCART1, BLM, PPP1R18, ANKRD1, DCDC2, CDK14, COX17, PROSER3, IGF2BP3, TMEM238, IQCJ-SCHIP1, ASPM, ADRB2, H3C12, SKA2, GPANK1, WTIP, BICC1, SMC4, DEMA1, CD109, CSNK2B, TBC1D4, GPX8, SEMA3A, ARHGEF26, ACADS, TNS3, H2BC12, PRICKLE1, PLSCR4, ANXA6, HDAC9, MMP24, ZNF695, MAP2, METRN, FOXA2, NEK2, CAV1, CTU1, NDC80, CENPF, APOLD1, CX3CL1, ZNF347, NDUFB9, MYLK, NNMT, NUF2, HDX, EFEMP1, MKNK2, LRRIQ1, RBMS2, WNT10A, HSPE1-MOB4, ARHGDIB, CDA, G0S2, PRC1, ETV1

Column: 41467_2022_29857_MOESM6_ESM.xlsx-39_PDPCOs-Unnamed_2
Caption: four PDAC subtypes in the exocrine group, not including the CAS-ACC organoid line (Fig. **3**)  Supplementary Data 3
Genes (42): FBXL15, MYH14, NOXA1, ZNF775, JOSD2, QSOX1, TMEM125, HELZ2, SLC26A1, IRF3, PWWP2B, TMEM160, SH2B2, TMEM187, ZNF320, CCDC71L, KIFC2, NR2F6, ANKRD9, NAAA, RPS15, EVA1B, SPRN, CYB561D1, KCNC4, C9orf50, HAGHL, RPL39, TCIRG1, SLC26A9, MEGF6, CACHD1, NME3, CLSTN3, NEU1, THEM6, SNPH, TIGD5, ACTL10, BAIAP3, C19orf25, SLC25A29
